Source: Rummagene, which extracts columns of genes from supplementary tables. Genes are given as human symbols even where the study used another organism, and not in the table's order.

Genes (6): IL10, IL17A, IL2, IL4, IL6, TNF
Column: biomedicines-13-02128.nxml-Table_2-Cytokine

Paper: PMC12467591
